Paper: PMC4170698
Source: Rummagene, which extracts columns of genes from supplementary tables. Genes are given as human symbols even where the study used another organism, and not in the table's order.

Column: BMRI2014-140165.nxml--Markers
Caption: (RANTES), tumor necrosis factor-alpha (TNF-alpha), and thrombopoietin (TPO) in the Sod1 −/− mouse sera (**Table 2**)  The serum biomarker levels in Sod1−/− miceIL-10IL-11IL-12p70IL-17IL-18IL-1alphaIL-1betaIL-2IL-3IL-4IL-5IL-6IL-7IP-10M-CSFMCP-1MCP-3MCP-5MIP-1alphaMIP-1betaMIP-1gammaMIP-2MIP-3betaMDCRANTESTNF-alphaTPO
Genes (16): CCL2 CCL5 CCL7 CXCL10 IL10 IL11 IL17A IL18 IL2 IL3 IL4 IL5 IL6 IL7 TNF TPO
